Paper: PMC12892907
Source: Rummagene, which extracts columns of genes from supplementary tables. Genes are given as human symbols even where the study used another organism, and not in the table's order.

Column: jciinsight-11-198021-s115.pdf-1-Gene; jciinsight-11-198021-s115.pdf-1-Ensembl_ID
Genes (40): FGFR2 FASN AREG AHR CD1D CD8A CRABP2 CYP11A1 CASP1 FOXO1 COL1A1 CIDEA CD4 CD68 FABP5 CXCL8 CD163 ELOVL4 FGF10 CYP17A1 FCGR3A AWAT1 CAMP CD3D DNASE2 FA2H FOXO3 AWAT2 ACACA AKT1 ATG7 FOXP3 DHCR7 DGAT1 AR CYP19A1 EGFR FGF7 CRABP1 FAAH

Column: jciinsight-11-198021-s115.pdf-2-GATA6; jciinsight-11-198021-s115.pdf-2-ENSG00000141448
Genes (42): RARA KRT7 PPARG HIF1A MMP1 IFNG LCN2 HSD17B2 IGF1R IL6 MAP1LC3B KRT5 PDGFRA MMP3 IGF1 MTOR PRDM1 NLRP3 HSD3B1 IGFBP2 RARRES1 RASD1 NCAM1 ITGAM PAPPA IL17A IL1B IGFBP4 NR1H3 IL10 KRT14 MYC KRT79 RARG NRG4 RORA MKI67 PSPH KRT10 MMP9 PECAM1 LRIG1

Column: jciinsight-11-198021-s115.pdf-3-RXRA; jciinsight-11-198021-s115.pdf-3-ENSG00000186350
Genes (16): SRD5A2 VIM SREBF1 TSLP SGPP2 SRD5A1 TP63 VDR TLR2 TP53 SGPL1 ZBTB16 SPHK2 TNF TGFB1 SCD

Column: jciinsight-11-198021-s115.pdf-4-TF
Genes (21): E2F1 SMARCA4 TBP EP300 MBD4 CREB1 GATAD2A FOXA2 PDX1 HNF4A KDM1A KAT2B PAX3 ONECUT2 CUX1 INO80 FOXH1 CTCF ETV5 AR FOXA1

Column: jciinsight-11-198021-s115.pdf-5-BRD4
Genes (39): HNF4A TAF1 FOS BRD3 ERG NR2F6 TAF15 SIRT6 KDM4A KMT2A NFATC1 KMT2B SSU72 SPIB TFAP4 POU5F1 FOXA2 INTS11 MAZ ELF1 CDX2 SMARCA4 HOXC8 TRPS1 ARID4B RUNX1 ZEB1 OGG1 AGO1 PPARG SP1 SMAD4 FLI1 ESR1 MCM7 RARA JUNB NR2F2 SMAD2

Column: jciinsight-11-198021-s115.pdf-6-GABPB1
Genes (42): MYC REL SMARCA4 NFYA SKI LDB1 CDK9 KDM2B E2F6 STAT5B KLF4 TCF7L1 ZFX KDM4C REST CHD8 TP53 HOMEZ ZEB1 RUNX1 GATA2 PHF8 TRIM28 CBX1 SMAD2 EP300 KLF11 GATA6 SREBF2 ETS1 MECOM HIC1 JUN ZHX2 SRSF4 HIRA MAX BHLHE40 ELF1 HIF1A HNRNPL E2F8

Column: jciinsight-11-198021-s115.pdf-7-TP63
Genes (42): ETS1 GTF2F1 AGO2 RNF2 PTBP1 HEXIM1 IRF4 ETV2 RORC CEBPB TRIM28 VDR ZBTB7A NR3C1 TP73 RELA FLI1 NR2F1 RBM39 MYCN SP140 NFYA SRSF7 MYC CNOT3 RELB MLLT1 SMAD4 GRHL3 KLF5 AR HDAC2 CEBPA APOBEC3B SMARCC1 LARP7 EBF1 TFAP2C SSRP1 RAD21 RXRA E2F1

Column: jciinsight-11-198021-s115.pdf-8-ERG
Genes (42): KDM2B STAT5B KMT2B FLI1 XRCC5 PRDM14 SRF JUND KLF4 BRD9 ARNT HNRNPL TFAP2A SP5 CDK9 USF1 BRD2 STAT1 E2F6 SMC1A BRD4 STAG1 SP2 NFKB2 TBX2 RBM22 SP1 CTCF TRPS1 TRIM24 ZNF143 ARID2 CTCFL TAF1 HNRNPC NANOG BCL6 E2F8 HNRNPK MECOM POU5F1 ELF1

Column: jciinsight-11-198021-s115.pdf-9-NCAPH2
Genes (8): CDK7 STAT3 RARA GATA2 HMGN3 REST RUNX2 NFYA
